Paper: PMC3791585
Gene lists read by software from the paper's tables and supplementary files (Rummagene). Names were converted to human gene symbols, whatever the organism studied; row order is not kept.

Column: BMRI2013-107940.nxml--Antibody
Caption: identify T and B cells, plasma cells, and dendritic and antigen presenting cells (see **Table 1**)  Immunohistochemical markersCD3CD5CD4CD23LangerinCD1aCD7CD8CD20CD138
Genes (6): FCER2 CD7 CD4 CD5 SDC1 CD8A
